Source: Rummagene, which extracts columns of genes from supplementary tables. Genes are given as human symbols even where the study used another organism, and not in the table's order.

Genes (25): F10 JAK1 PRKCB THRA NPY5R JAK2 TYRO3 ATR LTB4R MAPK8 KCNH2 JAK3 EGFR ERBB2 PDE7A CFD THRB MTOR LIMK2 ALOX5 HMGCR PDE10A PIK3CA PDE2A GSK3B
Column: Supplementary_Data.pdf-2-Gene_symbol

Genes (25): CDK2 MDM2 MMP13 AXL DUT PRKDC NQO1 ABCC9 MAPK11 GPR88 F2 MMP2 NQO2 TNF LRRK2 PRKCA MET OPRL1 IGF1R MERTK MAPK14 ADORA2A PARP1 NTRK1 CHEK1
Column: Supplementary_Data.pdf-3-ABCB1

Genes (28): MMP14 KDR TGFBR2 GCK AKR1C3 PIK3CB PIK3CG TACR1 ROCK1 ALOX5AP TGFBR1 ADAM17 KCNA5 PIK3CD PDE5A HDAC4 CDK1 PIM2 FLT3 P2RX3 PIM1 STAT3 FKBP1A ROCK2 MMP7 ADAM10 AR MAP3K20
Column: Supplementary_Data.pdf-4-ADORA3

Genes (9): IL6ST MAPK10 DYRK1A PDE4D MAP2K1 GPR139 SRC HCRTR2 TNK2
Column: Supplementary_Data.pdf-5-GSK3A

Paper: PMC13712491
